Paper: PMC11211404
Gene lists read by software from the paper's tables and supplementary files (Rummagene). Names were converted to human gene symbols, whatever the organism studied; row order is not kept.

Column: 41598_2024_65425_MOESM6_ESM.docx-0-Gene_marker
Genes (19): CCL2 CD163 CD19 CD2 CD38 CD3D CD3E CD68 CD79A CD80 CD8A CD8B IL10 IRF5 MRC1 MS4A4A NOS2 ROS1 VSIG4

Column: 41598_2024_65425_MOESM6_ESM.docx-1-Unnamed_1
Genes (13): CCR7 CD14 HLA-DPA1 HLA-DPB1 HLA-DQB1 HLA-DRA KIR2DL1 KIR2DL3 KIR2DL4 KIR2DS4 KIR3DL1 KIR3DL2 MPO

Column: 41598_2024_65425_MOESM6_ESM.docx-2-Unnamed_1
Genes (18): AHR BCL6 CCR10 CXCR5 ICOS IFNG IL12RB2 IL13 IL17A IL21 IRF4 STAT1 STAT3 STAT4 STAT5A STAT6 TGFBR2 TNF
